Paper: PMC10327220 (part 7 of 11)
Gene lists read by software from the paper's tables and supplementary files (Rummagene). Names were converted to human gene symbols, whatever the organism studied; row order is not kept.

Column: media-2.xlsx-Table_S4-Her2
Caption: in each subtype. Complete lists of genes and their frequencies are provided in the **Supplementary Table S1**
Genes (881): PPDPFL, CRHBP, FGF9, SERPINA11, CLRN3, PLPPR1, GPM6A, ADRA2B, ZNF488, KY, OR2A7, XIRP2, ANKRD18A, SEPTIN12, PRKAG3, FAM180B, LHX9, FAM162B, SLC6A2, ROPN1, KCNE5, LGALS7, AADAC, ETV3L, HRK, C1QL3, SERPINA4, RGPD1, ROPN1B, MLIP, FCAMR, ITPRID1, CTSG, DCT, EPCIP, SYT8, SLC13A2, MAJIN, ANGPTL7, PCOLCE2, MYT1, RASGEF1C, BRINP3, PDZD9, PGLYRP2, GLYAT, CHRNG, PPP1R27, CAV3, HS3ST4, PTCHD3, CLDN19, IL6, HBA2, NPPC, SCRG1, HTR2A, FOXN1, ALDH3A1, CXCL3, AMPD1, SMIM17, TBC1D26, TRIM55, ANXA8, TRIM63, AQP5, CNGB3, UNC45B, SPX, TFF2, TDRD5, RASA4, ACBD7, BMP2, LY6G6C, OBP2A, SPATA22, SAA1, HOXC12, PLIN4, ABCA13, MASP1, KCNA4, NRXN1, FGF18, CASQ2, FAM3D, ARPC4-TTLL3, DEFB131B, SLCO1A2, ADH6, DKK4, NMRK2, MS4A6E, C14orf180, LAIR2, RTL9, NKAPL, RGR, KCNC2, OXT, NPY2R, SLC7A10, SMPX, RNF182, SAA2-SAA4, PROK1, OPRPN, ZNF730, GPIHBP1, GLRA3, PRRT4, C14orf39, SSTR1, ZSCAN23, C1QTNF9, TIMP4, TCEAL5, ZFP57, FBXO40, IL22RA2, STRIT1, CFAP144, ACKR1, S100A5, OVCH1, TAFA1, CSN2, TRIM73, RBP4, NHLH2, LEFTY2, FAM131C, KRT6A, GABRG3, RERGL, SLCO1B3-SLCO1B7, TMEM253, BEST3, GABRP, HOXA2, TM4SF4, PM20D1, MYBPC2, KCNE1, SRARP, SERPINB7, NOS1, FSD2, PCP4, MGAM2, TSPAN19, VEGFD, ODAM, BRINP2, SGCG, KCNJ3, LRCOL1, FCN2, GABRB2, MYBPC1, APOBEC2, DPP6, POPDC3, SPHKAP, CRIP3, SPAG6, ASB11, MYOG, POU3F3, CNTN2, ANKRD31, GYS2, ADH7, ELOVL3, KLK7, MMRN1, SPRR2F, HJV, HSD17B13, CCN6, SPMAP2, SMR3B, SLC39A2, ACKR5, ACSM2A, HSD3B1, DPP10, ANTXRL, SLC51B, TRIM54, SLITRK6, UTS2B, SLC30A8, UPK1B, ASB15, MAG, PLD5, CALN1, HBG2, AKR1B10, FGG, RBM24, MYH1, PRKCG, ST6GALNAC1, PAK5, ZBED6, CCL24, ANKRD45, HBA1, ARHGAP36, SCGB3A2, ADRA1B, MYL11, CCL18, ASB10, IGFBP1, RAMACL, CLCA2, BCO1, RNF186, FAM47E-STBD1, ART3, ANGPT4, ZSCAN1, CLEC9A, SMTNL2, CPA2, MYH7, BPIFB1, CACNG2, CYP4A11, MYL7, SLN, OSTN, MAGEB17, NRAP, CHST9, HP, CYP3A4, ADCYAP1, KLK6, GFAP, SLC5A8, SLC1A7, ATRNL1, CFTR, SELE, SPATA46, ANKRD2, H2AC7, TCL1A, HBD, ADH1A, SIGLEC14, UPK1A, PRRG3, CIDEC, MMP27, C11orf87, RAB41, SERTM2, BOLA2B, RIMS4, ACTN3, CYP24A1, CXCL6, CNTNAP2, CPA1, MYMX, DSC1, MARCO, CDH12, TRARG1, TSLP, SYNPO2L, BDNF, EIF1AY, TMEM61, C2orf66, RNF222, CSRP3, CALCA, MYPN, HSPB6, LOC102723475, PLSCR2, GALNTL6, DNER, CLDN10, SPRR2A, CIMIP2C, ART5, GABRB1, CTNNA3, GHRH, PEBP4, LRP2, SYT3, FCER1A, CDKL2, GPR12, MUC15, LACRT, OR7A5, PRR18, UGT2B15, RXRG, EPHA10, AADACL2, XKR5, CLDN8, HMGCS2, PIGR, B3GALT1, POU2AF2, C1GALT1C1L, SLC35F3, MRAP, KLRC2, DCX, PLP1, MYL2, CACNA1S, CPB1, GREM2, TRDN, LMOD3, SFTPA1, UGT2B11, AZU1, BCAN, ATP1B4, HPR, KLF14, FGF17, TUNAR, GRIA4, SELP, ADAMTS19, SMIM24, DCD, KLK10, EREG, BLACAT1, KLK5, INSYN2B, SNTG2, OSR1, TNNT3, AMBP, CGB7, MAPK4, HOXD4, PPBP, VSTM2A, TRIM72, LY6D, SCGN, DSG1, COX6A2, RASSF10, GJB6, SPINK6, ASB12, VWA3B, FUT6, SMCO1, ANGPTL5, KCNK7, ZIC4, ACSM6, IGDCC3, OCM, PNMT, TMEM35A, PROK2, LY6K, SAA4, CKM, CYP1A1, CEP295NL, TNFSF18, CERS3, SFTPB, HBB, CA4, PGPEP1L, SLC6A14, DACT2, HYAL4, ARHGDIG, ANO3, ALX4, SLC22A12, SPMIP8, WNT9B, POU6F2, GLP2R, CYP2D7, NPIPB15, CNR1, PSD2, UCP1, RNASE7, SMLR1, CCL21, TNNT1, HSPB3, CD300LG, SCGB3A1, CBLC, TSPAN8, MYOZ2, DNAH9, PRSS21, TNFSF11, SERPINB13, NKX1-2, ANKRD53, PAX3, SLC22A31, SCG3, FGF16, GPR142, B3GNT3, ASTN1, MYOCD, NEUROG2, DSG3, PLCZ1, FABP4, FCER2, MLXIPL, CLDN2, CAPZA3, KLK2, NCMAP, MYADML2, ANXA8L1, DIRAS2, ENHO, GPR83, LALBA, PAEP, MYL3, HEPACAM2, FHL5, SLC7A4, ADH4, SERF1A, NDP, SULT1C3, SMTNL1, ANKRD1, FDCSP, LBX1, RPS4Y1, VXN, CCL16, PNLIPRP3, KLHL10, S100A7A, OLFM4, MESP2, CBLN1, CACNG6, GSTT2, RGS6, CRISP3, NPY5R, FXYD1, MYBPH, BMP6, KCNMB2, PCDHGB7, FABP9, CPA5, APOB, GLB1L3, ABCB5, BMP5, SCARA5, TOMM20L, NUDT10, C20orf203, SLC34A2, CALCR, FGF8, ART4, GRIN2B, NWD2, WSCD2, SST, TP53TG3D, ALDH1L1, TNMD, CST9, ADAMTS18, DDX3Y, PPP4R4, PMP2, IYD, DEFB124, THSD7B, ASCL1, C6orf141, MYH2, MYL1, ALKAL2, FBP2, BEX1, HEPACAM, S100A12, WIF1, CYP4F11, ADRB3, KBTBD12, SLC5A1, ADGB, PI3, LSMEM2, TAFA3, CHCT1, NTS, TAC4, CACNG1, CDH19, KRT5, ZNF98, CCDC178, ALDOB, BNC1, KLK14, IRX4, ARPP21, SOSTDC1, MYOC, NMUR1, SPRR2E, GAS2L2, ANKFN1, PENK, BARX1, MAP1LC3C, LRRC38, ADH1B, DMRTA1, EYA1, C6orf15, DDC, DLX2, CCL13, PF4, FGFBP2, SLC7A3, PSG4, KLRF1, SMCO3, IDI2, ACSM5, CD8B2, FGB, CA3, CYP4F8, GADL1, PLPPR3, FAM110D, CHGB, IP6K3, FABP7, SCGB1D2, SPMIP5, PI16, NXNL1, SLC25A48, LEMD1, GPD1, TMEM272, SCGB2A2, OR2L13, PYY, ACTN2, FRMD1, PLCXD3, TMEM213, CHST8, VWA5B1, ASB5, YIPF7, MIA, FOLR1, CBLN4, EPHA6, ABRA, KRT4, COL4A6, SHISA3, TRH, CIDEA, NRTN, SLC28A1, S100A7, RIC3, MOG, SERTM1, FXYD7, UGT2B4, SIK1, CC2D2B, ARHGAP40, CLVS1, ADIPOQ, OBP2B, ADH1C, IGFL1, C1QL2, KLK13, VGLL2, KLK3, IL17D, CASQ1, CCL14, GLP1R, LGALS7B, UPB1, OLAH, VGLL1, KRTDAP, PAX5, ANO4, CLEC4G, CIMIP6, GSTA1, TMEM238L, ADGRF1, LMOD2, DUSP29, CSN1S1, CMTM5, OOEP, MUSTN1, C4orf54, GDF5, MRLN, MGAT4C, RPL3L, KLHL33, HAO2, URAD, KRT222, VWCE, GDA, GRM7, SCEL, LRRC31, CRTAC1, TPSD1, FGF10, TEKT1, STAC, CTXND1, CXCL5, NXPH1, MRGPRX2, SCGB1A1, HAS1, OVCH2, SFTPA2, AQP4, GP2, MYOD1, MYF6, DRD1, NLGN1, SPATA4, CHRNA2, DEFB132, MYO18B, SMIM31, SLC36A2, RSPO1, SAA2, CAPN6, PGAP4, GABRA2, SYT9, DAPL1, CALML3, ALX1, HMGCLL1, DUSP26, ZMAT4, KCNJ16, RHOXF1, FOXA3, SPOCK3, BMP3, MALL, KRT14, TCF15, TBX4, ZBTB16, KLK11, SLC13A5, KRT6C, CTXN3, PDZRN4, CLDN20, KLRC4-KLRK1, ADRA1A, WFDC6, CYP2A6, PRND, OXGR1, GDF10, SCN1A, CHGA, SMYD1, TAC1, MT1A, CLPSL1, TFAP2B, AGR3, CARTPT, DHRS7C, UGT2B7, CSF3, LMX1A, C10orf90, RPH3A, C10orf71, SLC28A2, STYXL2, FAM240C, UPP2, LGI1, MCCD1, CA6, MYOT, CYP3A43, EDN3, PPP1R3A, SERPINB2, DCDC2, SCN7A, ISM2, ALDH1A2, UGT2B28, GALR1, PNMA8C, CNTNAP3, MOGAT1, ABCB11, CLCA4, CES4A, LHCGR, SPINK1, SERPINA6, CASP12, GRP, ALB, TMEM132C, CNTNAP3B, SCTR, MPPED1, PGC, METTL21C, FOXI1, DEFB1, LEP, C1QTNF4, CCDC160, DIO3, TCF21, CLEC2L, TNNI2, FAM228A, XAGE3, NPIPA3, CHRND, AKAIN1, CMA1, PADI4, S100G, C6, SLC27A6, ABHD12B, PCP4L1, DLK1, ITLN1, STMND1, MRGPRX3, ABCC12, DNASE1L3, NLRP2B, NPIPA5, ATP13A5, RALYL, LRRIQ3, CD8B, GSTM5, FGFBP1, SPRR1B, TMEM150B, ANKRD30A, ERICH4, KCNA7, PON1, CDKL4, SLITRK5, CYP26A1, SCN2B, KRT13, PHYHIP, TECRL, REEP2, PALM2AKAP2, OR7D2, SVOPL, KLK12, CIMAP1C, FRRS1L, CIMAP1D, PTPRZ1, MEI4, C8orf88, LRRC3B, LMO1, KLK8, PROKR1, NT5C1A, CHL1, H2BC26, LYLDT1, UPK3BL1, RNF183, CDH20, UGT2B17, GPRIN2, KRT6B, IL20, EMILIN3, PTGFR, TMEM252, ANGPTL8, IGSF1, CD164L2, SLC26A3, ZDHHC11B, SPINK5, C4BPA, ADRB1, SCGB2A1, STMN2, CLEC3A, SMN2, QRFPR, ERICH5, ELANE, SPRR1A, LCN6, DRD2, NTF4, NRG2, EYA4, CSN3, SPATA32, GCOM1, GALNT13, TMIE, KLHL40, CYP2A7, SFRP5, PAQR9, SYT13, ST8SIA2, GJB1, KCNA1

Column: media-2.xlsx-Table_S4-LumA
Caption: in each subtype. Complete lists of genes and their frequencies are provided in the **Supplementary Table S1**
Genes (1621): MYOD1, VWA5B1, ANTXRL, CCL18, KRT13, RNASE13, NKAIN1, CRISP3, CYP2D7, KCTD14, ANKRD18A, DEFB1, PKP1, DPP6, CPA4, ENHO, RETN, PCP4L1, APELA, LGALS4, PRRT4, ST8SIA2, FRMD1, POMC, NT5C1A, ACKR5, ADARB2, SYT8, NPAS4, MYOCD, AADAC, WNT6, CYP3A4, CDKL4, GPX2, SIGLEC14, FITM1, RASL10A, GPR12, MS4A18, GALNT4, RASSF10, SLC13A2, KCNMB2, KRT6B, PLSCR2, TAT, ATP2B2, SPATA4, SNX31, CYP4F12, PIK3C2G, ALDH3A1, AKR1C2, SLURP1, SMCO1, SPATA9, BEST3, HBA2, KRT40, PF4V1, ETNPPL, HAS1, ANO3, TSHB, DEFB132, PTCHD1, CSN1S1, VWDE, HCAR3, PEBP4, BTN1A1, TFF1, ODAM, KLK1, ADH1C, PRAP1, NHLH1, MCCD1, RTP5, SLC5A9, ZSCAN1, TMEM238L, TMPRSS5, ZSCAN23, CFAP161, ANGPTL8, ACSM2A, TAC4, RBBP8NL, LCN2, CASQ1, MYL2, DNER, PNPLA3, MYH7, PRIMA1, LDLRAD1, HIGD1C, ATP13A5, LGALS12, KLRC1, VWA3B, LRRC14B, CLEC4D, SLC2A12, OVCH1, PLCXD3, DIO3, AQP9, ZNF728, MMP27, CLEC2L, SOHLH2, OCM, FGF8, CLCA2, FTMT, C14orf180, ACSBG2, RHCG, ANXA8L1, SMN2, SBK3, BMP3, ACTN3, FABP9, PLAAT1, ACTA1, GPR15, CTSG, SLC30A8, CYP2C9, SAMD13, CAV3, PPP1R1A, CLEC1B, POPDC3, DDX3Y, GJB1, LAIR2, SERPINA6, ETV3L, KCNC2, STAC2, TPSB2, FCER2, KLK5, CHRDL1, SPINK6, AGMO, FXYD7, SULT1E1, MYL3, EMILIN3, ESRRB, NTF4, TMSB4Y, SLC16A12, CPA5, POU2AF1, PPP2R2B, TNFRSF17, SH2D1B, ORM1, GARIN2, KCTD16, CYP4F11, CAPNS2, FAM13C, SNTG2, PGC, FMN2, KLK12, GABRB2, EYA1, NTN5, C4orf54, CCL13, LEP, MS4A15, GPR156, FCAR, HTR2A, ABCB11, CARTPT, CLVS2, SPATA22, DIRAS2, KLK14, MAB21L3, IL20, CXCL5, ZFP57, GADL1, XIRP1, CLDN10, SYCP1, TUNAR, ADGRF1, LGALS7B, BMPR1B, FGL1, ALX4, CRABP1, MYBPC2, UGT8, ABCA8, CFHR3, MTLN, KLK11, H2BC9, UGT3A1, PCDHGB2, DRD2, SPRR2A, CT83, L1TD1, ACTN2, ART3, DKK4, ADRA1B, VGLL1, SSTR1, OPRK1, RPRML, TUBB1, AQP4, SYT3, CLEC4M, BPI, VXN, NOL4, C6, DRC7, SFTPA1, PTPN5, CPA2, MAPK4, ABHD14A-ACY1, SULT4A1, KRABD1, EPPIN, PPP4R4, IGFBP1, DMRT2, ANXA13, THSD7B, KLK8, CDH12, BRINP3, IFNE, TEX12, BARX2, MYL4, AMPD1, HCN1, SPRR2D, HSD3B1, GSDMA, DCX, PON3, GABRP, PCDHGA12, HS6ST3, ZNF559-ZNF177, FGFBP2, MRLN, PNOC, CD40LG, SERPINA4, TNFSF18, IYD, BCHE, USH1C, MASP1, TMEM252, WFDC12, GYS2, GLYAT, LACRT, EMC6, PCP4, TAS2R20, SACK1B, CLDN14, PRSS16, SPRR2F, PLGLB2, CRTAC1, IGSF11, FGF19, NME9, WNT9B, KY, SGCZ, FAM163A, TIFAB, SNURF, SFRP5, TP53AIP1, SYNDIG1L, PRH1, PPP1R14A, PNMA3, TCEAL6, EMX2, CLEC3A, AGBL1, LPAR3, LMOD3, CYP3A43, KCNE1, DPYSL5, POU2AF3, PI16, SPMIP8, DOC2A, MYADML2, GAP43, CHODL, KRTAP2-3, MUC6, PCYT1B, ANKRD2, RAMACL, MYPN, NXPH4, CLDN19, KCNA1, VPREB3, ANXA8, CASQ2, PAEP, TNFSF12-TNFSF13, SRL, GRM7, HTR4, SPRR2B, FUT6, SMYD1, CLDND2, TNNT1, PLA2G2A, XIRP2, ZIC4, MATN4, C1QL4, PSG3, LHCGR, DEFB131B, EIF1AY, LBP, CCL24, PAK5, MUSTN1, SPRR1A, BTNL8, NPY2R, ARHGDIG, CLDN20, TH, SCHIP1, CAMK2A, NUPR2, DSG3, LGALS7, CWH43, RORB, CIDEC, HEPACAM2, FOXA3, FOLR3, IL1RAPL2, RNF222, CHURC1-FNTB, UCN2, MS4A6E, ERICH5, CHST4, FGF11, TRPV6, FAM228A, DSC1, C10orf90, PPEF2, STX19, NMUR1, MRPL12, SLC7A3, CACNG2, TEX38, HAP1, H3C8, FBXO40, CCL23, HS3ST4, CYP26A1, BLACAT1, RNF182, CYP4A11, SIGLEC6, S100A9, ZNF730, SLC22A14, ZNF534, KCNG1, WFIKKN2, RAB6C, CHRND, OPN4, PAX5, IDI2, KLHL40, OXGR1, ASB15, DDC, LRG1, AZU1, B3GNT3, PNMT, AKR1B10, TNNI1, LHX9, C1QL2, CACNG6, SMR3B, MYOC, CPB1, FGA, ELOVL3, SLC26A3, FOXO3B, LRRC26, FOXI3, EPGN, SPRR2E, GABRA4, SLC35F3, TECRL, OR7C1, KCNK2, SAA2, CFAP298-TCP10L, ADH1B, SPINK14, ELANE, NAT2, IGFL1, ZNF556, MGAT4C, IMPG1, CHST9, CYP19A1, RPRM, CCL3, CD300LG, ZPLD1, GHRH, TMEM132C, PIP, CD70, VAT1L, KCNA7, SAPCD1, TP53TG3D, SCARA5, CDK11A, DCT, SCGB1D2, SCGB3A2, LHFPL1, IGLON5, LVRN, MAG, SLC22A12, HLA-G, FGF9, HPR, SLC39A5, FEZF2, NRTN, DACT2, KIF5A, GLB1L3, DSG1, HSPB9, HEPACAM, NRAP, NOS1, ZP1, TSPO2, CIDEA, PRAME, P2RY12, PNMA8C, LMOD2, KLK3, CHGB, SLC25A48, BTC, RGS9BP, KRT14, KISS1R, TRAPPC3L, OXT, TAFA4, CGA, VWC2, GPR142, OTX1, RERGL, RPH3A, TOMM20L, FOXE1, EREG, SST, EPB42, SPMAP2, TRH, MYH2, LMO1, GATD3, CNGB3, KCTD4, TGM5, B4GALNT2, FCRLA, VEGFD, HOXA7, ACTBL2, ASB11, S100A7A, PRKCG, C1QTNF9, MYOT, DUSP26, FGFBP1, MYL7, BMP7, NSG1, GLT1D1, TFPI2, NCCRP1, RNF112, EN2, KCNC1, TDRD9, C11orf91, ABCG8, CYTL1, BARX1, C1QTNF9B, GFAP, RPE65, PTPRN, POU6F2, GPM6A, H2AC25, IL12A, MYT1, FABP7, C2CD4A, RALYL, C20orf203, ARC, BRINP2, SOSTDC1, CYP4F8, TCF15, CYP2A7, CFAP221, AMN, CHGA, EXOC1L, C2orf66, NPPA, FFAR3, DSC3, TBX4, KCNH8, S100A5, ACSM6, ISL1, TRARG1, LOC102724971, SH2D7, KCNU1, TMC2, TEKT1, ADRA1A, SAA1, SERF1A, KRT83, ATP6V0D2, CASP5, FOXI2, CEACAM5, NRG1, PPP1R14C, ALK, NPPC, YIPF7, HRCT1, PSG4, NLGN1, PCDHGA9, HPCAL4, CCL22, SLC19A3, TSPAN19, RASGEF1C, GAL3ST1, TMEM240, RCVRN, MUC4, PYURF, UPK3BL1, C6orf15, ABCA13, CHST8, SPOCK3, OLAH, ABCC12, FOXI1, PLGLB1, MYF6, CHRNG, LMO3, C14orf39, NXNL1, MRAP2, CCDC107, UPK3A, GDF10, LGR5, KCNK1, SDR42E1, COX8C, LY6K, PCDHGB3, FIBCD1, TCEAL5, SERPINB7, PDZRN4, CCL21, MAJIN, CDH19, ZMAT4, OR7A5, SLC5A4, FZD9, CLRN3, TFDP3, CHRM1, GAS2L2, MT1M, CIMAP1D, ADGRG3, IRX6, VSTM5, CMA1, HOATZ, PPP1R14D, SPIN2A, SCGB1A1, TCAP, GREM2, HYAL4, SLC51B, MYBPC1, TRDN, SYPL2, LALBA, FOXL2NB, NMRK2, KCTD8, PADI4, ABCD2, OLFM4, KRT222, SFTPB, KRT9, RSPO4, MIA, HPSE2, ERVH48-1, TAS2R5, KLRF1, CRISP2, PRKG2, GPR88, ADGRV1, UBL4B, CSN3, SPINK9, PLCH1, SULT1C3, HSPB6, RTN4RL2, ACKR1, SLC30A2, ACY3, LRRC2, FUT3, IGF1, MSI1, ADCYAP1, SLFNL1, IL22RA1, NPIPA3, XCL2, BEX1, SERPINB2, ANKRD31, ITLN1, CXCL17, CCDC169, HBD, LGI1, POU2AF2, PENK, CBLN2, LAMC3, CALML5, RAET1E, DDX25, GCOM1, NPIPB2, PHYHIPL, NETO1, MRGPRX3, SPIB, CIMIP6, SLC10A6, LMX1A, SERTM1, PROK1, GDNF, ADRB3, ACBD7, KLK7, KRT4, HOXC10, NCBP2L, ATCAY, FAM9C, GSTT2, HBG2, PRKAG3, SEMA3E, DNASE1L3, KLK10, SMIM17, FAM240C, CPO, ADTRP, KLK6, MMP21, B3GALT1, TNFSF11, TICAM2, PGA5, PLPPR1, RGR, TMEM150B, STMN2, UGT2B15, SLC27A6, KCNJ13, PCDHA3, PPDPFL, SMPX, CCDC178, SCGB3A1, GJB6, HRK, TFF2, ASB12, SLAIN1, FXYD1, IL22RA2, CGB7, GDA, OVCH2, OOEP, CLPSL1, H2BC26, GRIA4, SPATA31F3, PF4, MYBPH, ALAS2, CAPN6, SLC15A5, MSMB, RAB39A, SLC26A4, ARMS2, CYP2A6, HP, OR2I1, DAPL1, CD8B2, TNF, PAX7, SYNPO2L, CDH4, TSLP, LANCL3, TRIM72, TBC1D26, HPGD, LRRC3B, DKKL1, PTGFR, MS4A8, APOC2, CELF5, CRHR1, SIK1, C4BPB, ASB10, TRMT9B, RPL36A-HNRNPH2, IP6K3, VIT, ARPC4-TTLL3, MYLK3, SMTNL1, FREM1, CLTRN, SCGN, TMEM179, MASP2, SCNN1G, GRB14, MRAP, MS4A1, UTS2B, AHSP, TTLL10, CTXN3, PNLIPRP3, DEFB124, SIM1, SFTPA2, PI3, GOLGA8H, AQP7, PCSK1N, ASCL1, RNF183, MARCO, ARPP21, RAET1L, SYT9, SLC6A2, SLC26A7, DCDC2, ZNF695, TAC1, MYOZ2, SLC34A2, TSPAN8, TNNC1, WNT3A, KLHL30, ASIC2, TRIM73, WIF1, CHP2, MNX1, SLC6A15, VIP, AICDA, CHRDL2, CASP12, KLK13, CPA1, GJB5, OR2A7, UGT2B4, LGALS2, H3-5, TAL2, OR52N4, RGPD1, MS4A4E, SGK2, BCO1, ANKRD53, PCDHGB4, EBLN2, LBX1, CLCA4, CFAP144, NAA11, SLC9A2, TNMD, ABCC2, EDN3, ADRB1, SCAND3, CXCL3, NAP1L2, POU3F3, SPINK13, LRRC31, SIRPD, PROKR1, FAM3D, OR7D2, SEPTIN12, DGCR6, CAPZA3, PLP1, KLRC2, QRFPR, EYA4, GLRA3, NPY5R, LEFTY2, INSYN2B, B3GALT5, ALDH1L1, CXCR2, H2AC11, SPATC1L, ZNF727, KCNJ3, XKR5, STYXL2, SCG3, TERB2, ANKRD1, CDH20, PHOX2A, CXCL2, TRIM55, TSPAN32, ELAVL4, CST9, CXCL8, H3C6, ADIPOQ, UCP1, H2AC8, ISM2, UPK1A, ZNF98, ARHGAP40, CCL7, CNTN1, CCL15, ADH1A, PTCHD3, UPB1, ADAMTS19, SPMIP5, FOLR1, TREH, SMIM31, RNF186, MAGEB17, ART4, METTL24, DHRS7C, CRIP3, PRODH, PCDHB8, LHFPL7, XKR4, SLC22A3, DMRTA1, GALR1, DPP10, GABRG1, BEX5, TMEM213, MS4A2, BCL2L10, MRGPRX2, NTS, HBZ, CRHR2, TMEM31, RIC3, IFNG, HTD2, COX6A2, PHF21B, PLIN5, CMKLR2, KLHDC7A, ZNF208, ATP6V0A4, KLHL33, KCNE5, LY6D, LCN6, ASPA, TRIM50, C1QL1, RIPPLY1, GRAPL, MAGEA4, KRT5, MSTN, KRT16, MAP1LC3C, GRP, TMEM236, SYT15, PTRH1, RXRG, ABRA, APOB, ATOH7, MUC21, MEIOC, GLYATL2, ANGPT4, CNR1, FGF10, EIF2S3B, CCDC160, XAGE2, FOXQ1, ANGPTL5, ADH4, CALML6, TDRD1, SOX2, MLIP, MT1H, PCDHGB1, DNASE2B, GABRB1, TRIM54, ATP1B2, KLHL34, SLC7A10, CEACAM4, NR0B1, AWAT2, PON1, KCNS1, TMEM40, KLHL10, RBM46, FAM86B2, NMU, S100A3, GLYATL1B, RGS6, AKAIN1, ART5, CSF3, HOXC11, CHRNA2, NKX2-8, NOG, RBP4, CCL4L2, PIGR, HCAR2, ECEL1, CCL19, KIR2DS4, SH2D6, ALX1, MCIDAS, EPCIP, PCDH10, SCTR, MPPED1, XKR9, PLCZ1, TMT1B, GYPE, FAM209B, ACE2, PDIA2, SGCG, PLA2G4E, ST6GALNAC1, WT1, CNTF, UBE2L5, FAM131C, GSTA1, MORN5, RPL3L, NKAPL, APCDD1L, INSL3, KLRK1, CCDC85A, ROPN1, ANGPTL7, HSD17B2, CXCR1, GP2, XAGE3, CADM3, SCN1A, SCGB2A2, H4C5, FCGR3B, ANKRD45, TMSB15A, CD1C, SULT1C2, CCL26, MYL1, C10orf105, FETUB, KLHL41, FOXN1, CCER2, PAX3, RBP2, FBLL1, MOGAT1, HAO2, NPY, SERTM2, SLC4A4, C2CD4B, CLEC4G, PCDHAC2, GCSAML, NPM2, SAA4, CD164L2, PDZD9, MCHR1, HOXD4, NKX1-2, SPHKAP, VGLL2, ALOX15, TCL1A, OBP2B, SLITRK5, CA4, LSMEM2, SPINK8, KLRC4-KLRK1, UGT2B17, OBP2A, H3C4, ITIH2, TESC, PVALB, OR2L13, MGAM2, ADGRG7, RPS4Y1, CA6, CLCN1, CNTFR, ATP1B4, SERPIND1, MUC15, CSRP3, MYOG, LRRD1, CNR2, GAD1, CXCL13, RTL9, MROH5, PRR18, DLX1, S100Z, NPIPB12, FATE1, SLC6A11, NWD2, CACNA1S, MEOX1, HMGCS2, LDHC, MMP8, MYH1, PIRT, ERLN, APOBEC2, AQP2, PITX3, NKX2-5, H3-7, NLRP2, THRSP, TCF23, HOXA6, FCAMR, SLC28A2, CASP14, SPSB4, TMEM253, SMIM24, C9orf153, A4GNT, PALM2AKAP2, CALCR, SYCE3, TNNT3, GDF5, SLPI, RLN2, SPACDR, PLA2G3, PLEKHG7, FGB, PMP2, S100A12, NRSN1, S100A2, DRICH1, EDAR, ASIP, FCN1, MOBP, UNC45B, SLC5A8, FRRS1L, CST6, SERPINB13, PAQR9, GPR82, SAA2-SAA4, TYRP1, PRG4, CKMT1B, KRTAP13-4, NDP, CYP24A1, TACR1, SPATA46, ROPN1B, FCN2, ZNHIT2, P2RX2, AADACL2, PSG5, NNAT, RIPK4, BPIFB2, KLHL38, KRT6C, NCMAP, CHST13, OCA2, ASB5, PCOLCE2, CERS3, PCDHGB5, CST2, AGXT, TRIM61, FGG, MAS1L, CALCB, LYLDT1, IGLL1, MYMX, CNTN2, HIF3A, MYF5, CITED1, C10orf71, MESP1, PLAC8L1, CXCL6, CNTNAP3, GJB7, S100A7, GPR15LG, DKK1, FAM180B, ORM2, TNFSF14, ZNF578, C4BPA, SPATA32, C2orf72, TBX22, FDCSP, GPRIN2, CR2, SERPINB5, SLC22A31, KCNK3, PLK5, COX6B2, PAK3, ANKFN1, SPINK1, ALKAL2, STMN4, HBA1, SLC8A3, FAM181B, CNTN6, TMEM178B, SLITRK2, KCNJ16, RIPPLY2, TPSD1, TNFRSF13C, WFDC6, TMEM272, PLD5, GRPR, GGT6, ANKRD30A, LEMD1, HSD17B13, PROX2, HMHB1, SMIM35, LY6G6C, ADAMTS18, VSIG2, ALB, ASPDH, PLCXD2, FGF16, LRRC38, DLK1, KCNH3, SNAP25, GNG4, TMEM100, SLC28A1, MOG, GFRA3, CYP8B1, MYLK2, SMIM45, RNASE7, SMIM43, AXDND1, DCD, NRG3, RSPO1, PPP1R27, ERICH2, NEUROG2, CNTNAP3B, NPIPB15, AQP5, CLVS1, CLDN8, MMP7, GNRH2, CDKL2, COL17A1, BBOX1, SHISA9, CUX2, LRRN4CL, H2BC8, RAB3B, IL6, MCEMP1, CBLN1, KRTDAP, BPIFB4, ULBP3, HBB, SORCS1, VIPR2, TAFA3, CCL16, OPRPN, SOST, IGLL5, FSD2, LCE3A, KRT12, MYOZ1, GOLGA8M, KRT17, VSTM2A, S100B, SHOX, BPIFB1, CALML3, ERVFRD-1, SPMIP3, NICOL1, FPR2, RGS13, CIMIP2C, TOGARAM2, SLN, UPK1B, TRIM63, MEI4, NODAL, TEX29, LENEP, SLC39A2, MMP12, IL1A, ADH7, CKM, PPP1R3A, BHLHA15, CCL17, GLP1R, SLC14A2, SLCO1B3-SLCO1B7, C11orf52, OTC, NBPF26, CA3, TMEFF2, TBATA, IGSF10, TM4SF4, AMBP, MCTS2, ZBED6, CEP295NL, CYP1A1, PTX3, ZNF676, C11orf87, GTF2H2, PRSS21, CRYM, LRCOL1, SAG, DES, SLC15A1, ELMOD1, PGPEP1L, SLCO1A2, RBFOX3, UGT2B28, DIPK1C, PWP2, TM4SF19, DHRS9, NXPH1, PLA2G2D, IL36G, MYL11, TMPRSS4, BNC1, BDNF, FAM81B, PCDHGA3, DUSP29, GNG3, SLC7A4, UGT2B11, CPLX2, NLRP5, C8orf34, KRT6A, GPR174, CYP11A1, ZNF488, GABRG3, TAFA1, RAET1G, NTNG1, TMPRSS11E, SLC6A14, TNFRSF13B, S100G, FBP2, HJV, AKR1B15, IRX4, SLC36A2, SVOPL, OR51E2, CD1E, TFAP2B, UGT2B7, HMGCLL1, C8orf88, CARD18, SPX, PMF1-BGLAP, TMSB15B, BGLAP, EPHA6, RHOXF1, EDARADD, CES5A, HSPB3, CRIPTO, SOAT2, GLP2R, POF1B, ARHGAP36, PPBP, FGF20, SCN2B, G6PC2, CALCA, MAB21L4, PITX1, GABRA2, ADGB, GRIN2B, MALL, NRXN1, C1orf185, ARHGEF35, FOXP2, CYP4Z1, PSORS1C2, KLHL4, HOXC12, IGSF5, SLC38A3, FABP4, ARX, SBSN, CPA3, CAPN14, CLDN18, SCEL, CFTR, CLDN5, C1QL3, JPH2, SMLR1, SPRR1B, HABP2, CLEC17A, PROK2, SPINK5, PTPN20, DAND5, RIMBP2, TNNC2, SLC16A11, DLX2, NLRP2B, SLC5A1, KLF14, CLEC9A, HS3ST5, FGF17, DAB1, CMTM5, C20orf202, EGFL6, DRD1, NHLH2, CLDN2, TBC1D3L, PGBDF, TIMP4, NOTO, GPD1, KIRREL3, SCGB2A1, PCSK2, CHCT1, MOGAT2, FAM47E-STBD1, SMTNL2, ERICH4, TMEM35A, OSTN, CEACAM7, CALN1, METTL21C, GTSF1, XCL1, SHISA3, PTPRZ1, CFAP141, MT1A, CIMAP1C, CCL20, CST1, CMTM2, TRPV3, TMIE, KBTBD12, URAD, KCNA4, HSPB2, TCF21, CCL14, IGSF1, GJB3, BMP5, ABCB5, LOC102723475, MYOM2, LHX8, CSN2, XK, LOXHD1, CC2D2B, ELF5, SDR16C5, B3GAT2, CACNG1, WSCD2, STRIT1, TTC22, SRARP, ITPRID1, CASTOR2, PLPPR3, CTXND1, KLK2

Column: media-2.xlsx-Table_S4-LumB
Caption: in each subtype. Complete lists of genes and their frequencies are provided in the **Supplementary Table S1**
Genes (1083): TPSD1, GPR156, SYNPO2L, PPDPFL, KLK6, RASSF10, ELF5, AGMO, PADI4, TRIM63, DSC1, FGFBP1, GAS2L2, ZBED6, DAPL1, ASB11, MUC4, TRDN, FGF16, AKR1B10, PROK1, CYP3A4, SRARP, SMR3B, C6orf52, RHEX, CA4, ACBD7, WFDC6, FAM180B, TAT, FABP7, ASB12, MS4A6E, UGT2B17, PLGLB1, VIP, XIRP2, FRMD1, CYP27C1, NPY2R, STAC2, SBSN, ROPN1B, SLC51B, CLDN2, SPOCK3, ZNF695, WNT2, SGCG, ADRA1B, LEP, ANGPTL1, CD40LG, CACNG1, PTPRZ1, ACSM2A, CIDEC, DDC, KRT4, CALML3, TIMP4, SPMIP8, KRT16, FPR2, PAEP, ACTN2, CCER2, OR51E2, ITGB6, PLAAT5, PPBP, SLN, SGK2, SYTL5, SERPINB2, AGXT, SP5, CXCL6, CLDND2, KLK1, KCNC2, ALOX15, PROK2, POMC, C6orf15, SCRG1, SPMAP2, H3C6, CLEC4G, AVPR2, GABRG3, GSTT2B, RIPPLY1, TWIST2, C10orf71, PMP2, CHRNA2, TP53AIP1, NRG2, CSN2, UPK1B, KRABD1, AARD, KCNG1, TDRD10, HCAR3, ACTN3, COL28A1, SNURF, EDN3, PTRH1, HAO2, CPB1, SMIM43, ABCC12, GHRH, SLC19A3, SPHKAP, C1QL3, LAIR2, FYB2, SAA4, NMRK2, PPP4R4, FBLL1, FRRS1L, GLP2R, CLCA2, LPAR3, NPIPB2, SYT13, KRT5, SLC26A3, GDA, MYOT, TNNC2, GALNTL6, ISM2, PRSS12, LMOD2, GRPR, SPINK6, HEPACAM, PGPEP1L, CPA2, B3GALT1, ERICH5, MOG, FUT3, AKR1C2, APELA, NRG3, PAK5, DUSP29, ADIPOQ, ST6GALNAC1, UPK3BL1, SLC16A12, NCCRP1, NDP, CCL23, FSD2, SLC27A6, SPINK1, VEGFD, SPRR2F, BEST3, ARHGDIG, CHST8, CSN1S1, HRCT1, C20orf203, CYP2J2, FOLR1, MRGPRX3, LY6D, PCP4, ALX1, RALYL, LYLDT1, DSC3, H2BC8, PTX3, SST, LGALS4, CARTPT, AADAC, TSPAN8, SULT1C3, TMEM61, SLC7A4, GADL1, LGALS12, SLC9A2, CHGB, CALN1, ART4, CDH20, OLAH, ARHGAP36, LCN2, ABCD2, HPSE2, OLFM4, PPP1R9A, TBX4, CHODL, LALBA, CAV3, LRFN5, CRTAC1, DKKL1, PRKCG, KLK11, PLCXD3, ADRA1A, SLC28A3, RNF183, KLK5, ADRB1, PLA2G2A, KLK13, BBOX1, SIM1, PLSCR2, AMBP, UGT2B11, CLEC3A, CYP4F8, TBC1D26, PNMT, CDH22, CXCR2, IL22RA2, HBA2, NXNL1, SPAG6, GPR12, DNASE1L3, TEKT1, LBX1, CDO1, SLCO1B3-SLCO1B7, PLA2G2D, ADGRG3, GLP1R, ALKAL2, FABP9, CAMK2A, LGALS7, NWD2, KLK3, NT5C1A, SEMA3D, DPP6, SPATA4, SLCO1A2, TRARG1, MAPK4, MYMX, SLC22A3, PI16, ZNF730, CXCL13, SERPINA6, BCL11A, TMEM236, CLCN1, SLC39A2, URAD, MARCO, CNTN3, MOBP, ARX, STMN4, PON3, EGF, ATP6V0A4, ZBTB16, EIF1AY, KLF15, UGT2B7, PLEKHS1, ARPP21, SIGLEC14, MSMB, MYH7, HAS1, ABCA9, C1QTNF9, UGT2B4, CYP8B1, GAL3ST1, RSPO1, HMGCS2, UPB1, MUC6, CHL1, BTN1A1, OVCH2, PDZK1IP1, TRPV6, EYA1, S100A12, MAP1LC3C, SPINK5, GJB1, ADGB, SORCS1, GYS2, FAM3D, ALAS2, TMEM252, SLC5A8, BPIFB2, LOC102724971, GYPE, PM20D1, ZFP57, RAMACL, SLPI, ABCB5, CD164L2, LRRC3B, HSD17B2, DEFB131B, SCGB1D2, MRLN, CHRDL1, SACK1B, CBLN1, CCL21, CYP1A1, WIF1, GRM7, CAPN6, SEPTIN12, CSN3, ANXA8L1, MUC21, KCNA7, C14orf39, H3C8, NPM2, CLDN19, UGT2B28, DLK1, ATRNL1, CYP24A1, CRYM, SYT6, DBX2, CKM, LEFTY2, RCVRN, COX6B2, GLT1D1, SLC30A8, ITPRID1, SCGN, RGPD1, EDAR, CACNG6, SPX, ADCYAP1, OBP2B, PRSS16, MYOZ2, HAND2, ANKRD2, KRT14, PTH2R, SFRP5, BRINP3, DRD1, CIMIP6, KCNK1, SYT3, FGFBP2, ROPN1, CADM3, WFDC2, CCL19, ZMAT4, ODAM, C2orf66, CYTL1, MYBPH, FAM228A, FABP4, SCN2B, SAXO5, SLC7A3, GLRA3, DUSP26, C4BPB, TRH, PPP1R14C, ACKR1, SIK1, RXRG, OPRPN, ZSCAN23, TMEM253, LMOD3, CD1C, SCEL, SHISA3, ST8SIA2, TMPRSS5, SLC6A14, PALM2AKAP2, LHFPL1, LY6K, GJB3, SLC28A1, PRRT4, TRIM54, CEP295NL, CKMT1A, KCNJ16, ANTXRL, KRT17, DLX2, CGB7, NKX3-1, FCRLA, TAFA3, LIPC, SERF1A, GRIN2B, IDI2, CRISP3, IL6, COL6A6, PTPN20, GPR15, MNX1, ARHGEF35, CXCR1, POU3F3, SLC35F3, SULT1E1, GPR142, YIPF7, STYXL2, GDF5, MRAP, HOXA2, ART3, CIMAP1D, ROR1, RGR, RBM24, OXT, S100A7, MUC15, CLEC2L, TMOD1, CLDN8, HJV, CMTM5, PRSS21, DHRS7C, LCN6, IP6K3, CORT, FCAMR, AKR1B15, SYCE1L, TFPI2, PRR18, DEFB124, NEUROG2, SPRR1B, EREG, PI3, HES2, CYP11A1, CAPN3, DCD, ZNF559-ZNF177, RIC3, CYP2A6, CRIPTO, ANGPTL8, HEPACAM2, C11orf52, NTS, ABRA, ZNF98, SLC7A10, ALX4, CYP26A1, VSTM2A, TRIM73, ACKR5, XKR5, LSMEM2, INSYN2B, PENK, ANKRD30A, PNLIPRP3, DCT, CCL13, TMEM100, C1QTNF7, FGB, MYT1, UCN, CNTN2, KLK2, SFTPA1, RIPK4, ELOVL3, ADCYAP1R1, LGALS7B, TECRL, UTS2B, XIRP1, DACT2, KCNE5, TNNC1, H2BC26, C14orf180, ZNF556, TAC4, B3GALT2, CIMIP2C, OSTN, HBD, ADGRF1, TCEAL5, CXCL17, C4BPA, PTGS2, SFTPB, ACE2, RNF182, CYP2A7, LGR6, SMYD1, FCN1, TNMD, ARHGAP40, ANGPTL5, KLRF1, NPY5R, RGN, FAM240C, AQP4, INSL3, FCN2, SNTG2, SMCO1, RPS4Y1, PHF21B, CBLC, UNC45B, HSPB3, CELF5, GFRA2, HIF3A, WBP2NL, SERTM2, ANKRD65, ARC, FCAR, KCNE1, OCA2, SCGB3A1, GDNF, GJB5, MPPED1, GRIA4, SLC6A2, HP, TUNAR, KCNA1, ANGPT4, AADACL2, PSG4, LOC102723475, C10orf90, DSG3, GREM2, PRKAG3, DSG1, TMEM213, CKMT1B, TGM5, DIO3, TRIM61, PDZD9, GALNT13, RIMS4, RNASE7, FOXA3, KLK7, IGFL1, TMPRSS11E, ALDH3A1, CASQ2, FCGR3B, FIBCD1, P2RY12, ERICH4, MRGPRX2, NRG1, VWDE, APOBEC2, ANKRD1, OOEP, EDDM13, MYL7, FGL1, IRX6, PGC, TNFRSF17, PTGFR, IYD, CHGA, MMP21, SCTR, TNFRSF13C, CLPSL1, NTF4, ELANE, LMX1A, MYOZ1, TSPAN19, KY, MYOCD, ANGPTL7, SCGB1A1, CDH12, SLC14A2, MUSTN1, KCNMB2, MYPN, SLC26A7, FGF8, SHISA6, ASPG, CFTR, SAA2, MS4A1, PTH1R, PLD5, GCSAML, PRIMA1, NSUN7, SERPINB13, TCF21, KCNS1, HOXB8, MCCD1, KIF12, C1QL4, ADH1A, TNNT3, SPMIP5, LBP, C7, PIK3C2G, GFAP, TRIM55, SMTNL1, KCNJ3, SCNN1G, PLAAT1, DNAH9, GABRA2, C8orf88, CCL16, PGLYRP2, BTC, RASGEF1C, LGI1, GGT6, SYT8, PWP2, CXCL5, RGS6, LDHC, SERPINB7, MYL2, ANO3, DKK1, ABCA8, GRB14, CNR1, KLK14, CCL14, CA6, SLC22A12, LRRC38, SFTPA2, GLYATL2, CST9, MOGAT1, SELP, LRCOL1, ACY3, PCOLCE2, TOX3, ZSCAN1, PNMA8C, CLEC10A, FUT6, CTSG, DPP10, STX19, NME5, IGLL5, MATN4, LMO1, BMP5, KRT40, LY6G6C, CASP12, UGT8, CCDC169, SLC34A2, THSD7B, MGAM2, ATP13A5, CYP3A43, KRT13, OBP2A, ABCB11, KLK12, ADH4, CDH19, MAMDC2, SMTNL2, CRHR1, AZU1, SPRR1A, AMPD1, CATSPER2, SOSTDC1, SSTR1, CHCT1, SLC25A48, CCL20, VGLL1, S100A5, CXCL2, SAA2-SAA4, FZD9, C2CD4A, CC2D2B, PROM1, ANXA8, PIP, IL22RA1, THRSP, DCDC2, PTCHD3, XKR4, TSLP, IGF1, SYT9, SLC13A2, RNF186, ANKRD31, MYOG, DRD2, MRAP2, MYL1, ICOSLG, CRABP1, B3GNT3, DDX3Y, RERGL, KIF5A, C11orf87, KLK10, IRX4, SYT15, PPP1R3A, SPATA22, GPM6A, LVRN, MLIP, SMIM24, PRH1, KRT6B, GDF10, LEMD1, EPB42, NPPC, TCL1A, ABCA13, FAM47E-STBD1, HBG2, WNT6, S100A7A, ZNF727, ECEL1, KRT32, RSPO4, RHCG, NNAT, EN2, KCNA4, DES, KLRC4-KLRK1, PLP1, GABRP, TACR1, PROKR1, SPINK8, AKAIN1, HPR, TMEM40, CCDC178, LGALS2, PSD2, FBXO40, KLK8, FGF11, ADH1B, FGF10, UCP1, NOG, DLX1, TMEM272, SCARA5, APOB, FGG, ZNF483, PLIN4, TFF2, CPA5, SDR16C5, CCL18, MYBPC2, GLYAT, LRRC31, TMPRSS2, SMIM31, KRTDAP, BMP3, SERPINB5, CYP4F11, UGT2B15, OCM, KLF14, NRAP, CX3CR1, KRT6A, PIGR, CERS1, KCNA5, IL12A, FDCSP, XAGE3, NKX1-2, IGSF1, ULBP3, DNER, HOXA7, DDX25, GRIA3, ASTN1, HRK, KRT222, MALL, MAB21L4, SULT4A1, DPT, MMP27, DKK4, COL25A1, RANBP3L, KRT81, TRAPPC3L, KRT6C, SMPX, TAL2, C4orf54, NUPR2, MGAT4C, LRRC2, GJB6, SCG3, ASB10, PCSK1N, CCL4L2, C2CD4B, TFAP2B, ETV3L, PCP4L1, PF4, PAX3, FXYD1, MYH1, TAC1, GARIN2, FCER2, IGFL4, GSTA1, CYP2D7, OR2L13, MMP7, CNTFR, ADH1C, CNTNAP2, VIPR2, CHRND, HS3ST4, PPP1R27, TCEAL6, FOXI1, MT1A, SLC36A2, KCNH3, ATP1B4, DIRAS2, SAMD13, CMA1, TRIM29, EMILIN3, SCN7A, FGF9, TMEM238L, GRP, GPRIN2, H2AC8, OVCH1, DYNLRB2, SERTM1, HTR2A, TP53TG3D, CPA1, KCNH8, MOGAT2, LACRT, MYL11, H3C4, CSF3, DIPK1C, OXGR1, ERICH2, SPRR2A, ARPC4-TTLL3, DMRT2, NAP1L2, SMN2, MS4A4E, C2orf72, C1QL2, CLVS1, MYOC, HSD17B13, PLPPR1, CCL24, ALDH1L1, BCL2L10, CALCA, HMGCLL1, CHST9, SLAIN1, CTXN3, CCDC17, ASB5, NMUR1, FXYD7, MCIDAS, SCGB3A2, MYL3, CNGA1, TRIM72, GALR1, ACSBG2, HBA1, NPIPB15, CLCA4, PTCHD1, NSG1, CAPZA3, STRIT1, KLHL33, CCN6, CD1E, CEACAM3, FAM181B, TNFSF11, SLC6A15, ANKFN1, PAPPA2, PLCZ1, ADAMTS18, CHRM1, SCGB2A2, EDN2, ALK, PEBP4, MAJIN, CD300LG, DEFB1, PIANP, BLACAT1, NOS1, CIDEA, C6, SERPINA4, MYH2, LHCGR, MAB21L1, ANKRD18A, TMIE, CDH8, ADH7, ANO4, CXCL3, HSD3B1, SACK1E, POPDC3, KBTBD12, ANKRD45, ADAMTS19, HYAL4, SCGB2A1, CLDN10, CACNA1S, EYA4, KLRC1, AQP7, DCX, MASP1, COX6A2, CSRP3, CERS3, MYOD1, METTL21C, VGLL2, SLC5A1, HOXA6, TMSB15A, RPRM, GAD1, GLB1L3, IGFBP1, MYF6, AQP5, RHOXF1, BEX1, NALF2, SLC8A3, FBP2, POU2AF2, ASB15, NRXN1, CYP4Z1, RPH3A, RORB, ADRB3, POF1B, TMEM132C, NXPH1, ITLN1, MYBPC1, CPLX2, ATP13A4, NPAS4, DEFB132, FREM1, CACNG2, FMN2, MIA, ZDHHC11B, S100B, UPK3A, BCO1, NLRP2B, RGPD8, SPRR2E, KLHL40, NLGN1

Column: media-2.xlsx-Table_S5-Unnamed_0
Caption: in each subtype. Complete lists of genes and their frequencies are provided in the **Supplementary Table S1**
Genes (199): CDC45, CCKBR, ANLN, KDM5B, OPRK1, MKI67, CXCL9, MCM2, PPP1CC, DLGAP5, CDK5R1, TUBB3, LHX2, COL11A1, CENPE, DLX5, CHAT, PBK, CTLA4, ATOH1, MYBL2, EXO1, TLX1, TIMELESS, CCR5, CXCR3, CDCA8, TYK2, ERCC6L, HDAC1, NPW, RRM2, BRCA1, NMU, TBX20, CDC25C, APLP1, CCNA2, NUF2, CA9, MAD2L1, CCL20, CXCL11, IL2RA, MELK, FGFR4, MAGEA12, CLSPN, IL12B, KIF2C, SPI1, CDC6, PRAME, CCNA1, CCNB2, MAGEA4, POMC, UBE2C, BRCA2, RAD51, HAPLN1, MAGEA3, MCM4, CDK2, BUB1, CDT1, PTTG1, CEBPB, COL2A1, E2F2, KCNJ6, HMMR, EZH2, CDC20, AURKA, PITX1, SKA1, CDK5, KNG1, NCAN, BCAN, HDAC2, FANCA, IFNG, TYMS, CCNE1, SHCBP1, OIP5, NDC80, CCL7, FN1, MAX, EP300, PIM2, NCAPH, CTBP2, KIF15, UBE2T, YWHAZ, IRF9, CXCL10, DPYSL5, TCF3, KPNA2, BGN, TLE1, RAD21, GIT1, RAD51AP1, TPX2, GABRA5, CCNB1, NCAPG, VCAN, TOP2A, CCR8, FOXP3, BLM, KIF23, KIFC1, MAGEB1, TRIM15, TRIP13, COL10A1, CDKN2A, FOXG1, DPPA2, CCR7, CXCR5, MAGEB6, TK1, MYC, PAX6, CDCA2, DTL, TLX3, CCL11, CDC7, UBC, KIF14, SUZ12, COL1A1, LCK, SPIB, GNA15, KISS1, CCR3, DNMT3B, NUSAP1, PRC1, NKX2-5, CDCA5, CEP55, MAGEA9, PDX1, E2F1, KIF4A, PRKCG, SKA3, HJURP, IL21, NEK2, CCK, PQBP1, COL9A1, SP1, ISG15, WT1, DKK1, LIG1, PLG, MMP13, CDK1, ECT2, LMNB1, AURKB, SOX8, IRF7, E2F7, TNF, MMP9, KIF11, CDC25A, STAT1, MAGEA6, SIX3, FOSL1, HLA-A, CHEK1, FBN3, IFNB1, MCM10, CDCA3, KIF20A, MDFI, BARD1, TTK, NR5A1, BIRC5
